Paper: PMC12309957
Gene lists read by software from the paper's tables and supplementary files (Rummagene). Names were converted to human gene symbols, whatever the organism studied; row order is not kept.

Column: mmc1.pdf-0-Protein
Genes (15): CCL11 CCL2 CXCL10 CXCL8 FGF2 IL10 IL13 IL15 IL17A IL2 IL4 IL5 IL6 IL7 IL9

Column: mmc1.pdf-0-Gene_Symbol
Genes (23): CCL11 CCL2 CCL3 CCL4 CSF2 CSF3 CXCL10 CXCL8 FGF2 IFNG IL10 IL13 IL15 IL17A IL1B IL1RN IL2 IL4 IL5 IL6 IL7 IL9 PDGFA
